Paper: PMC10300001
Source: Rummagene, which extracts columns of genes from supplementary tables. Genes are given as human symbols even where the study used another organism, and not in the table's order.

Column: 41598_2023_Article_37104.pdf-1-Sample_ID
Genes (16): C2 C5 F2 F7 C3 C4A ATP5PF C6 F8 C12orf57 F9 F5 F3 C7 F10 C9

Column: 41598_2023_Article_37104.pdf-3-Gene_symbol; 41598_2023_Article_37104.pdf-3-Ensembl_gene_ID
Genes (29): AHNAK HSPA8 MYH9 MYH10 HSPA5 HSPA9 TGFBI GAPDH ACTB HSP90B1 ATP5F1B COL12A1 PDIA3 ALDOA MYOC CKAP4 PKM ATP1A1 VIM PLEC LMNA LAMA5 HSPG2 RRBP1 ATP5F1A ENO1 HSP90AB1 ANXA2 HSPD1

Column: 41598_2023_Article_37104.pdf-5-Gene_symbol
Genes (28): H4C9 FN1 ANXA2 FLNA ACTB ATP1A1 ANXA1 ENO1 LAMC1 ATP5F1A VIM TGFBI MYH9 THBS1 LAMA5 FGA CLU CKAP4 PLEC MYH10 GAPDH HSPG2 EMILIN1 COL6A3 COL12A1 ATP5F1B HBB HSP90B1

Column: 41598_2023_Article_37104.pdf-5-Ensembl_gene_ID
Genes (29): HSP90B1 ANXA1 MYH9 MYH10 FN1 HSPG2 HBB ATP5F1A FGA H4C9 ENO1 LAMA5 GAPDH CLU EMILIN1 CKAP4 COL12A1 PLEC HBA1 VIM FLNA ATP1A1 TGFBI ATP5F1B LAMC1 COL6A3 ACTB THBS1 ANXA2

Column: 41598_2023_Article_37104.pdf-6-Gene_symbol
Genes (31): BGN PRELP ANGPTL7 COL6A2 FAM162A KRT77 MUC6 KRT7 HLA-F TNC SRPX2 PDHA2 MATN2 ATP1B1 EMILIN2 HBA1 FGG LTBP2 FGA AEBP1 SLC2A3 LUM PSMC3 TUBA1A FGB LEMD2 COL8A1 HBD MATN3 COL18A1 SLC28A1

Column: 41598_2023_Article_37104.pdf-6-Ensembl_gene_ID
Genes (32): COL8A1 FAM162A FGA LUM HBA1 ANGPTL7 SLC28A1 MUC6 COL6A2 COL18A1 PSMC3 ATP1B1 TUBA1A MATN3 KRT7 LEMD2 LTBP2 BGN HBD AEBP1 TNC H2BC12 KRT77 FGG SLC2A3 MATN2 PRELP HLA-F FGB PDHA2 EMILIN2 SRPX2
